Gene lists read by software from the paper's tables and supplementary files (Rummagene). Names were converted to human gene symbols, whatever the organism studied; row order is not kept.

Genes (314): IL4I1, VRK2, CFB, LAG3, ERAP2, CD80, ZWINT, APOC1, HLA-DRB1, MCM5, C1QB, NMI, EPSTI1, HLA-DRA, ESCO2, USP18, KLRC3, IRF1, PMAIP1, PYHIN1, LMNB1, TRIM22, ITGAM, FPR2, PILRA, RPL22L1, CCL8, UBE2T, TYMP, ERCC6L, STIL, TAP2, CTSS, BRCA1, FEN1, CCR1, GBP1, TIGIT, PLAUR, PRIM1, AURKB, CCL5, GNLY, RAD51, MELK, CD300A, CLEC4E, STRIP2, CCNB2, NFE2L3, KIF11, IL32, RCL1, MYC, HLA-DQB1, IGSF6, SLC2A5, CDC25A, BUB1, POLD1, FANCI, CCL7, ASF1B, AQP9, KIF23, GBP4, SLC9A7, FCGR3A, TLR8, CCNB1, ACKR4, APOL6, TNFSF13B, CKS2, PLA2G7, LAP3, TNFAIP6, RSAD2, MAD2L1, LYAR, IFI30, PRF1, SECTM1, STX11, C1QA, PSMB9, CHAF1A, ADAMDEC1, NLRC5, TNFAIP2, RIPK2, KYNU, IFI44L, CD74, MS4A4A, PCNA, POLQ, IL18RAP, FPR3, LAMP3, CEP55, GZMA, GINS3, HLA-DOA, MANEAL, CASP1, GINS2, OAS3, HELLS, SH2D1A, ATAD2, PBK, MND1, FASLG, CCL18, CCL4, SCML1, HLA-DMB, FCGR3B, IL15RA, LCP1, OSM, POLR3G, HLA-F, CASP5, TRIM15, ICAM1, ORC6, PSMB8, TFEC, MCM10, CDT1, NCAPG, HLA-DMA, IL18BP, CTSL, VSNL1, BTN3A3, CD3G, BTN3A1, CXCL10, FCER1G, GBP2, TK1, APOBEC3G, CIMAP1B, C5orf46, CD2, GRIN3A, JAK2, CXCL3, MCM4, GPR65, SNRPF, BRIP1, CD38, OAS2, ICOS, IL12RB1, BATF2, SAMD9L, NUB1, PTTG1, LILRB4, TYMS, HLA-DPB1, C1QBP, EZH2, CDC7, FCGR1A, PARP9, IFITM1, CCL3, NCEH1, GZMH, CHAC2, FCGR2A, C1QC, HMMR, PTPN22, TAP1, CHAF1B, IL15, SLAMF8, HLA-DPA1, MKI67, RMI2, APOL2, GCH1, ETV7, MCM7, NCAPH, PSAT1, PLEKHS1, IFIH1, DLGAP5, SLC15A3, APOL3, HLA-DQA1, CXCL1, CDC45, SIRPG, MTHFD1, PLK4, CD53, CCR5, CENPM, CXCR6, CD86, CD8A, PARPBP, CD300LF, CXCL9, LCP2, MTFR2, PSMB10, PARP14, BIRC3, PSME1, TRAT1, ALOX5AP, DEPDC1B, G0S2, RANBP1, CXCL11, CENPK, RAD51AP1, SNX10, RNF213, GPR171, HSD3B7, BCL2A1, CTSC, KLRD1, WARS1, GBP5, MRPL50, IFI35, APOL1, OASL, FAS, UBASH3B, TNFRSF9, WDHD1, UBE2S, CASP4, KIF2A, TLR2, CRTAM, PLEK, ORC1, AIM2, MNDA, ISG15, RAD54L, CDCA5, TARP, TNFSF10, GZMB, CD163, HCAR3, RNF19B, CD96, IL2RB, RFC4, IL2RA, CCNA2, CLEC4A, IL7, AUNIP, ECT2, CCL20, OLR1, KIF18A, CDCA8, CYBB, RTP4, DDX60, HAVCR2, IDO1, HAPLN3, CENPU, TSFM, NKG7, SOCS1, NUP37, CLEC7A, MICB, GPR84, VRK1, NCF2, RRM2, CD274, UBE2L6, RNASEH2A, KLRC1, NUSAP1, TREM1, BST2, ARHGAP11A, GAD1, MCM2, LYSMD2, IFNG, E2F8, THEMIS, CENPH, BMAL2, KMO, PLGRKT, DTL, IFI44, MMP12, IFIT3
Column: 41467_2025_58958_MOESM6_ESM.xlsx-Figure_2e-Unnamed_0

Genes (15): GNLY, GZMB, IFNG, TBX21, CCL4L2, CXCL9, IDO1, CXCL11, PRF1, CCL3, CXCL10, CD274, CCL18, CXCR3, CCL5
Column: 41467_2025_58958_MOESM6_ESM.xlsx-Figure_6e-Gene

Paper: PMC12032036
